Source: Rummagene, which extracts columns of genes from supplementary tables. Genes are given as human symbols even where the study used another organism, and not in the table's order.

Genes (11): BCL2, CASP1, CDK6, E2F2, E2F5, GFRA1, IL6R, ITCH, MYC, TCEAL1, VEGFA
Column: 12943_2018_Article_827.nxml--Downstream_pathways
Caption: involved in cellular signaling pathways, such as mitogen-activated protein kinase (MAPK)/extracellular regulated protein kinase (ERK**1**)  Circular RNAs function as ceRNAs to regulate and control human cancer progressionEGFR, IGF-IR/PTEN/PI3K/AKTITCH(Wnt/β-catenin)p21cyclin D1CDK6E2F2E2F5IL6R, DLX2Bcl-2MYCIL6RGFRA1Notch1 mRNAVEGFAHNF-1βRhoCcaspase-1

Paper: PMC5889847
